Paper: PMC11194352
Gene lists read by software from the paper's tables and supplementary files (Rummagene). Names were converted to human gene symbols, whatever the organism studied; row order is not kept.

Column: fimmu-15-1345494.nxml-Table_3-Gene
Genes (15): AMH ANKRD2 ASAH2 CEACAM16 DGAT1 FRMD4A MAT2A MSX1 MXRA8 OXSR1 PDE8A PHRF1 PTPRM TFCP2 ZNF541
